Paper: PMC6612010
Source: Rummagene, which extracts columns of genes from supplementary tables. Genes are given as human symbols even where the study used another organism, and not in the table's order.

Column: mmc3.docx-0-Gene_signature
Caption: Supplementary material
Genes (60): AURKA, MET, ABCG2, ALK, RND3, SMAD4, DSG2, DLC1, CCN2, THY1, MERTK, DKK1, ALDH1A3, TWIST2, WNT5B, CCNA2, MMP1, KLK2, NOTCH3, ZEB1, WNT5A, VIM, PAK3, CCND1, SOX2, TNFRSF11B, MDK, ANXA1, FN1, SPINK1, SNAI1, BMP7, CDH1, CDH2, CDK1, NANOG, MUC1, TWIST1, SNAI2, THBS1, NKX3-1, AR, AXL, TSPAN8, FGFR2, GAS6, HGF, PTPRC, PROM1, ITGA2, MCAM, LIN28A, HPN, ALDH1A1, SOX9, PTHLH, PSCA, ALDH2, ITGA6, FLT1

Column: mmc3.docx-2-Gene
Caption: Supplementary material
Genes (47): NKX3-1, KLK2, NOTCH3, PSCA, NLGN1, SOX9, ZEB1, SPINK1, AURKA, FGFR2, ALDH1A3, BMP7, CCND1, CCNA2, TWIST1, CCN2, RND3, AXL, NANOG, HGF, WNT5A, FOLH1, DKK1, MUC1, THY1, WNT5B, ITGA2, MMP1, MCAM, EGFR, MET, TNFRSF11B, NME1, TSPAN8, SMAD4, CXCL12, VIM, THBS1, ALDH2, HPN, PROM1, AR, MDK, TGFB2, FN1, CDK1, PTHLH
